Source: Rummagene, which extracts columns of genes from supplementary tables. Genes are given as human symbols even where the study used another organism, and not in the table's order.

Genes (7): HIRA, HMGA2, NPM2, NPM3, SET, SSRP1, SUPT6H
Column: fcell-07-00150.nxml--Chaperone
Caption: to understand the control of pluripotency from the perspective of these events. Tables 1, **2**  List of chaperones and proteasome-related proteins and their function associated to protein homeostasis and pluripotency control in different PSCs modelsHSP90HOPHSP70HSP60HSP40HSP27PSMD14FBXW7NRF2PSMD11F0X04L1TD1C0PS2WWP2SET7AKT1UBR5FBXW8USP21USP26

Genes (13): AKT1, FBXW7, FBXW8, HSPA1A, HSPD1, L1TD1, PSMD11, PSMD14, SETD7, UBR5, USP21, USP26, WWP2
Column: fcell-07-00150.nxml--Function_in_PSCs_biology

Paper: PMC6688531
